Paper: PMC13547590
Source: Rummagene, which extracts columns of genes from supplementary tables. Genes are given as human symbols even where the study used another organism, and not in the table's order.

Column: CLT2-16-e70200-s002.docx-0-Antibody
Genes (7): CCR6, CCR7, CD4, CD8A, CXCR3, CXCR5, IL7R

Column: CLT2-16-e70200-s002.docx-1-Antibody
Genes (6): IL10, IL13, IL17A, IL2, IL4, IL9
